Paper: PMC2529314
Gene lists read by software from the paper's tables and supplementary files (Rummagene). Names were converted to human gene symbols, whatever the organism studied; row order is not kept.

Column: 1471-2164-9-369-S2.xls-Table_2-Gene_Symbol
Caption: were differentially expressed in intermediate lesions when compared to normal femoral arteries, of which **2**  Additional File 2Table 2. Immune-related genes in intermediate lesions relative to normal femoral arteries, Affymetrix Probe Set ID, Gene Title, Gene Symbol, GO Biological Process, GO Molecular Function, GO Cellular Component, Unigene, Entrez Gene, Ensembl, Chromosome Number, Socre(d), Fold Change and q-value(%) which is the lowest FDR are listed in the table  Click here for file
Genes (75): FCER1G CTSS PTGS2 CANT1 CTSC CCL4 PLAUR ITGB2 CD86 HLA-DPB1 SERPINA1 SPP1 ARHGDIB CXCL12 FPR1 CLEC2B CCR1 PTPRC HBB CD83 CFH FCGR2A TYROBP CD163 CSF2RB NR4A2 SH2B3 CD74 JCHAIN C1QB MNDA ALOX5 IRF8 CCL18 SYK TLR7 ST6GAL1 TNFRSF1B TAPBP C3AR1 NCF4 LAIR1 CCL8 CAPG PTGER4 HLA-DQB1 IFI30 TLR2 CLEC4A THBS1 CD14 SLC20A1 IL10RA NAMPT IGSF6 ALOX5AP TREM1 HLA-DRB5 ELF4 CLEC7A HLA-DMB FCGR1A HLA-DMA CXCR4 HLA-DRB1 NCK2 FCGR3B C5AR1 LCP2 AIF1 HLA-DRA S100A8 LILRB2 HLA-A FYB1

Column: 1471-2164-9-369-S2.xls-Table_2-Ensembl
Genes (54): CTSC NCK2 CLEC4A ELF4 TLR2 ALOX5 SYK NCF4 SLC20A1 CXCR4 C3AR1 CLEC2B LAIR1 THBS1 CD83 PTPRC IGSF6 MNDA ST6GAL1 CD14 NR4A2 FCGR2A CLEC7A PTGER4 TREM1 CCL8 CANT1 TLR7 FCGR1A C5AR1 SERPINA1 ALOX5AP PTGS2 ARHGDIB IL10RA ITGB2 LILRB2 FPR1 TNFRSF1B PLAUR TNFSF13 SPP1 C1QB FYB1 FCER1G CD163 TYROBP CAPG S100A8 CTSS NAMPT CD53 LCP2 CD86

Column: 1471-2164-9-369-S1.xls-Table_1-Gene_Symbol
Caption: lesions when compared to normal femoral arteries, of which 230 genes were up-regulated and **1**  Additional File 1Table 1. 366 differentially expressed genes in intermediate lesions relative to normal femoral arteries. Affymetrix Probe Set ID, Gene Title, Gene Symbol, GO Biological Process, GO Molecular Function, GO Cellular Component, Unigene, Entrez Gene, Ensembl, Chromosome Number, Socre(d), Fold Change and q-value(%) which is the lowest FDR are listed in the table  Click here for file
Genes (326): LAIR1 CD86 MYC CYTL1 GCSH VCAM1 SMARCA1 PLXNC1 NCK2 HLA-DRA EGR2 ELF4 GALC CSF2RB SLC2A3 HBA2 RPL9 LPXN LAPTM5 ATXN10 HBB POLR2K ITGA4 SAT1 RAB4A SIDT2 CEMIP SGK1 ALOX5AP NAGK TRIB1 HLA-DRB1 RUNX1 NAMPT PAM ATF3 CTSD PTPN20 CCL18 HCLS1 TREM1 SLA UBE3A PRKCH EID1 ST6GAL1 GLUL CXCR4 SMARCA2 RGCC ADA2 IER2 CFH CCL4 PLXND1 CACYBP ARID1A TIMP2 TBC1D9B TPP1 ATP5PD KHDC4 MCM5 ZNF26 SERPINA1 MAP3K7CL BTG1 MOB4 ARHGDIB ADAMTS1 SERBP1 ZCCHC10 AMPH HIBCH VNN2 FCGR2A IL13RA1 FPR1 SSX2IP MAN2B1 C5AR1 UCP2 VWA5A CYTH1 TMEM176B SYNE3 ERAP1 EBNA1BP2 MPPED2 SH2B3 WIPF2 GPALPP1 TOR1AIP1 EMP1 CSK FAP MYO1F STK24 HEBP2 HIGD1A RGS2 DENND4B CAAP1 EVI2B LHFPL2 THBS1 RGN P3H2 LCP1 PDE4DIP TMEM50A FCER1G PACSIN2 CCR1 NGRN SOD2 MYCBP2 NCF4 LSM5 SPP1 STEAP1 THEMIS2 LCP2 ITGB2 TGFB2 CTSS SUCLA2 CDKN1A CLINT1 BAG5 WASHC4 CYTIP CLEC7A CPVL IFT57 JCHAIN CD163 AP1B1 RUFY1 MAP4K4 CCL8 PPID SMARCA4 USP15 HLA-A DNAJB4 SHC1 SCP2 CD83 ATP6V0D1 FAM193A TMEM43 CYP1A1 EIF4G3 TMEM39A TLR7 NFYB FOSB MNDA SCRG1 ANP32E DYNC1LI1 PSMA2 CTDNEP1 CXCL12 CTSA CARTPT ZMIZ1 MED21 SAMSN1 CD74 AIF1 PLEK DUSP6 B4GALT5 LYN CLEC4A PTPRC HLA-DQB1 UBE2G1 NR4A1 GLS S100A8 SUB1 COX7C EIF3J CTDSP2 FCGR3B MARCKS MS4A6A SEMA3B ADAR PIR BTG2 OMD DNAJB5 PDLIM5 GRIA2 SLC22A3 DUT DAB2 UTP11 TM2D3 RAP2B C1GALT1C1 MYNN EGR1 GULP1 RCN2 PLTP ATP6V1B2 MIA TMEM176A CD14 FRG1 TLR2 SH3BGRL3 NR4A2 HNRNPU NPC2 CTSB TGOLN2 LEFTY2 PFDN4 AIRIM CTSC FCGR1A ALOX5 UQCRB SNX6 MAFB C1QB C3AR1 DEPTOR EEF1B2 CETN3 GLRX EED RUVBL2 RNF11 OGT SLCO2B1 PPP1CB TYROBP FYB1 MBNL2 HGF RASL11B EGR3 PTGER4 PGRMC2 TTC33 PTGS2 LILRB2 EVI2A RSL24D1 RHOG TOMM70 RAB33B ANKRD46 ZNF331 CAMK2G ARL4C TNFRSF1B CAPN7 FXYD5 HLA-DMB CASK CPSF6 MYLIP CYRIB SYK CHMP2B PDE4B HLA-DPB1 PCDH12 SLC20A1 IRF8 CAPG CASP8 SLAMF8 LDB3 DUSP1 SUCO MAGEH1 HEXIM1 TAF9 PAK3 ZNF292 APOE METTL5 SNRPG HLA-DRB5 ZFP36 HBEGF ADIPOR1 SNRNP27 CAND1 MGAT1 FBXO9 VSIG4 IGSF6 GRN IFI30 BEX4 RFK CLEC2B HLA-DMA PRCP PLAUR PLEKHO2 TAPBP KLF4 ANKRD6 PCNT CD53 ACIN1 IL10RA HCK EIF1B CANT1 GPAA1 JUNB PLA2G4A CLCN7 ABHD2

Column: 1471-2164-9-369-S1.xls-Table_1-Ensembl
Genes (290): CD53 EMP1 TMEM43 FXYD5 P3H2 LPXN CAPN7 NR4A2 NCF4 NR4A1 ZMIZ1 UCP2 RSL24D1 LCP1 HNRNPU RLIG1 SEMA3B CPVL CXCR4 SLCO2B1 PIK3IP1 CYTL1 ADAR CSK CLEC7A CD83 MGAT1 FOSB TNFSF13 SLC46A3 C3AR1 CETN3 FPR1 CYBC1 ADGRE5 MAN2B1 DAB2 EIF4G3 SERBP1 RNF11 FAP CLEC4A LEFTY2 TTC33 TOMM7 SAT1 BEX4 SHC1 APOLD1 FRG1 HBA2 ZNF331 JUNB PCNT CPSF6 CANT1 IFT57 EED TM2D3 CD86 AMPH EVI2A CYP1A1 PDLIM5 VCAM1 CTSS MYNN SYK HIBCH ZNF26 HCLS1 TOR1AIP1 ERAP1 HBEGF TREM1 PLXND1 COX7C MNDA CAND1 CTSA RUNX1 NFYB ACIN1 CYRIB TMSB15B CYTIP ATP6V1B2 RFK LCP2 SIDT2 PID1 ATF3 CLCN7 MBNL2 TMEM176B AK6 TLR7 RGS2 CD14 IL10RA LHFPL2 ATXN10 GLS PLTP HCK THEMIS2 ANKRD46 ZFP36 PGAP2 CACYBP SH3BGRL3 PLAUR TBC1D9B SMARCA4 TMEM176A TLR2 SPIN2A MPPED2 MSANTD2 PLEK CAPG PLA2G4A NAGK PTGS2 MYC FBXO9 DUT VWA5A KLF4 EIF1B UBE3A ZCCHC10 EGR1 ADIPOR1 PCDH12 PPID MOB4 TNFRSF1B PIR SAMSN1 CHMP2B C1GALT1C1 ITGB2 EBNA1BP2 TRIB1 SCRG1 SLAMF8 C1QB RAB33B AIRIM PNP DUSP1 TGOLN2 PGRMC2 EVI2B UTP11 BAG5 ADA2 ALOX5AP MED21 CTDNEP1 ST6GAL1 MYLIP OGT SUCLA2 FCER1G TMEM50A RUVBL2 SNRPG PRKCH IGSF6 SUCO S100A8 RUFY1 MAGEH1 HEBP2 UBE2G1 PTPRC VSIG4 TYROBP CAAP1 CLINT1 DEPTOR LSM5 SPDYA KTN1 ATP6V0D1 SNX6 BTG1 SRGN CAMK2G MAP3K7CL DENND4B CARTPT MED20 TGFB2 FYB1 IL13RA1 PRCP PACSIN2 WASHC4 PTGER4 ALOX5 GALC IER2 PFDN4 FAM193A HEXIM1 APOE TOMM70 SUB1 ADAMTS1 STEAP1 THBS1 SSX2IP CYTH1 MYO1F MCM5 SIK1 LAPTM5 SPP1 TMEM39A USP15 LILRB2 ELF4 RGN SLC2A3 AP1B1 MCUB CDKN1A CASK ATP5PD NAMPT OMD GCOM1 CEMIP RAB4A EGR3 ZEB1 UQCRB RASL11B C5AR1 LDB3 SERPINA1 GRIA2 BTG2 EIF3J PAM TPP1 HIGD1A DNAJB4 CTSD ARHGDIB SMARCA2 FCGR2A NGRN RGCC NPC2 CLEC2B SGK1 FCGR1A SLC20A1 CD163 LAIR1 STK24 SNRNP27 ARID1A TIMP2 DUSP6 SMARCA1 METTL5 ANKRD6 RAP2B GULP1 SLC22A3 TBC1D2B CCL8 PSMA2 DYNC1LI1 DNAJB5 RHOG LPAR1 NCK2 B4GALT5 CASP8 GPAA1 CCDC121 GRN CTSC MYCBP2

Column: 1471-2164-9-369-S8.xls-Table_8-Gene_Symbol
Caption: be differentially expressed in the progression of PAD with a FDR<0.5% [see Additional file **8**]  Additional File 8Table 8. 614 differentially expressed genes in disease progression. Affymetrix Probe Set ID, Cluster ID, Gene Title, Gene Symbol, GO Biological Process, GO Molecular Function, GO Cellular Component, Unigene, Entrez Gene, Ensembl, Chromosome Number, Socre(d), Contrast which is the standardized mean difference between the gene's expression in that class versus its overall mean expression, and q-value(%)which is the lowest FDR are listed. In the table, contrast1, 2 and 3 represent the standardized mean difference in normal femoral arteries, intermediate lesions, and advanced lesions, respectively  Click here for file
Genes (571): BCAS2 CD53 ZNF443 CXCL12 CARTPT SNRPC CXCL9 SEMA3B ADAR FOS CST6 NCF4 RGN MS4A6A BAG2 FBXO2 GULP1 CCL5 MMP16 ACKR3 ADAP2 PREPL MMUT OTUD3 HSPA8 BHMT2 ARHGDIB RPS15A PSPH ANO1 SLC2A3 COX7C CCL18 SLIT2 RANGRF CD83 FRY GZMA JAK2 PLA2G4A STRN3 LY96 TNFAIP3 ENAH ENG CTDSP2 CSF2RB RCAN1 PDLIM5 ACADL GPRASP1 TIPARP DOK5 FYB1 ARID5A AMD1 PRUNE2 HSPA4 PPP1CB CLK1 ZSCAN31 SLC19A2 SCHIP1 SMCO4 YAP1 CH25H ACSL3 PLXND1 PER3 SMARCA1 RYBP GNG12 LCP1 ARIH1 ST6GAL1 ERAP1 HACD1 PSMA2 NLGN1 SYK KRT18 GLS TIMM44 CLINT1 LMO2 WDR13 SORBS1 SYNM VSIG4 LMCD1 MARK1 GAREM1 LDB3 FAHD2A CCT2 STC1 SERPINE1 MAP3K8 MYOM1 TSC22D2 PCP4 LPXN WEE1 SKP1 BTK SOCS3 CHORDC1 DNAJB4 ZFAND5 VAPA RAF1 FAM107A BAMBI NME3 FOLR2 SSB NT5DC3 ZMIZ1 ATP1A2 ADAMTS8 MAPKAPK5 CNPY3 IER2 PTPN18 S100A8 DOCK4 KLF9 ECI1 GPR183 FTH1 MYLIP CEBPD SLCO2B1 ZNF331 SRP19 HIBCH TAPBP YPEL5 S100A10 GTF2B VGLL3 TFPI2 SPRY2 AREG DMAC2L FCGR3B HES1 GATAD1 PPP1R9A MED21 CHD1 ZFPM2 GAD1 TOP1 HLF CPVL UBE2H MED27 RPS27L FAM216A CACYBP CDC50B TOR1AIP1 IFRD1 PDLIM3 NFIL3 OGN ANKHD1 TRMT11 TRA2B KIAA0232 PLAUR PDZRN3 CEMIP ITM2C EGR1 EMP1 PELO LAIR1 NGRN COPS3 ARID4B CYP1A1 CDKN1A FCGR2A MBNL1 MAGEH1 RUVBL2 TRIAP1 ATF3 NDEL1 INSIG1 PANK4 TM2D1 CD200 PTBP2 PAFAH1B1 CTSC TACSTD2 TNFRSF12A CREM SYNE3 BTG2 PIGC CASP1 PPID DAAM1 CTSB CD163 MCM5 NR4A2 SFPQ LCP2 CDR2 CKB TRIM14 SCML1 CTPS1 THBD CASP8 TES ARL4C DNAJB5 GRIA2 JUNB NEDD9 RASGRP3 NUP98 PDK3 ELF4 RGS2 HCK TACC2 CLEC4A TAF2 TIMM8B CTSS THBS1 RBM39 FAM53C NR2F2 LEFTY2 PAK3 GREM1 PKD2 CCR1 HBEGF TYROBP MYC FKBP15 RAB33B COL1A2 NOX4 UAP1 SRSF3 CTNNAL1 TSPYL2 RGCC HBB COL1A1 LPAR6 COQ6 HSPA1A PAM EGR3 SUCLA2 LOXL2 PIP5K1B PDIA4 PPP1R15A WBP4 MOB4 ADAMTS1 BEND5 TUBG1 IGFBP5 TRIB1 PTGER4 C3AR1 AKAP10 SNRPD1 BEX4 SDC4 DCUN1D4 RNF139 CNN1 KLF10 TP53BP2 TSPYL5 IFNAR2 LAMB1 EML3 RGS17 RBP1 ARPC1B C1GALT1 SPP1 PDE4DIP BAG3 MAFB RECK NFKBIA CCNL1 DUSP2 METTL18 POLR2K CD36 TREM1 EOGT TNIK IGFBP6 RHOB F10 CCNH PCDH7 FHOD3 JUND MSR1 CCN1 PPM1B MYLK TLR7 PDE4B TRIO DNAJB1 WIPF2 SAT1 USP36 GIMAP5 TTLL7 CYCS CSRNP2 JUN GPRC5A GEM EVI2A RAB13 SPINT2 SIDT2 CAAP1 SAMSN1 WFS1 BHLHE40 PXDC1 ZNF26 LARP6 CLEC2B AHCYL1 DDX21 NIBAN1 RSF1 HBA2 MAFF RUNX1 ILKAP UBQLN2 RUFY1 CCNB1IP1 DUT CD55 F8A1 NR4A3 TCIM DNAJA1 NPR1 DECR1 CD69 FCER1G GAS2L1 CXCL10 HSPA1B ZNF263 SSX2IP PHKA2 CAPG BDNF FARP1 PER2 IL10RB GLRX SHC1 ADA2 NECTIN3 LRRC8D POSTN CHMP2B ITGAM SUB1 UCP2 USP15 CYRIB CPSF6 PRCP GPALPP1 DDX3X HSPH1 TOB1 GCSH RAP2B NDUFAF4 GNS HBS1L UBE3A RNF115 TRIM33 P3H2 ENPP1 PRNP RFK LYN BCLAF1 SLC25A32 PYCARD NPR3 TCEAL1 SELE IFFO1 KDELR3 CAMSAP2 NRXN3 NAMPT PRP4K SMAD1 PTPRD LMNA BTG3 EIF4A1 MCL1 RGS1 LSM5 APOC1 PLCB4 MFNG RBBP6 C5AR1 PCNP SF1 RND3 CALD1 PAF1 CXCL2 PKN2 CELF2 ARSJ EIF4A3 SGK1 GYG1 NXT1 AMPH FPR1 SNRPG PTPRC DAB2 IQGAP2 FLNC CAPN6 ZCCHC10 TGFB2 CAND1 PLEKHO2 BARD1 SLC22A3 SCP2 FGF2 KANK1 REXO2 SLC16A1 DUSP12 EGR2 HINT1 NECAP1 TMEM35A RAB11FIP1 ITGA9 BSDC1 CX3CR1 RRAS2 HSD17B11 INPP1 VPS37B IER3 DNAJB9 FOSL2 PPP1R12A CXCL8 TPP1 ZNF593 PHLDA1 IRAK1 MAF FHL1 HNRNPU MAP4K4 MAT2A RBM12 GJA1 LAPTM5 COL5A1 HTATIP2 NOP16 CFLAR VASH1 MEIS2 SACS NCK2 ZFP36 FOSB GADD45B PLXNC1 PER1 PDIA5 AP1B1 AP3M2 SLA GIMAP4 LST1 SYNC STK24 SLC7A7 IFI30 FERMT2 DIMT1 ABHD5 XRCC4 CDIPT CAMK2G KLF2 VWA5A MYOC RGS16 SRSF7 KLF4 PDXK MEIS1 IER5 ALOX5 UST RUSC1 ZNF180 GIMAP6 FBXO9 PPP2R3A CASK SUCO IRF8 MARCKS PTGS2 UTP11 SLC1A1 PDLIM4 ALDH1B1 EIF3J C14orf132 ANKRD49 HSP90AA1 DUSP1 GGPS1 IL6 VCAM1 CFH EVI2B PTPN20 NR4A1 ITGA4 SIRT1 MPPED2 HCLS1 TTC33 JMJD6 ARID5B MLF1

Column: 1471-2164-9-369-S8.xls-Table_8-Ensembl
Genes (507): SHC1 HCK NPR1 KANK1 REXO2 F10 LMO2 PLA2G4A LAMB1 DDX21 TIMM44 CHMP2B PPID TRMT11 CCNL1 CST6 TMSB15A SLCO2B1 CHORDC1 KLF2 RANGRF RGS2 TSPYL2 LCP1 WBP4 ZNF593 S100A10 DUSP12 IFRD1 NCK2 PPP2R3A CNPY3 MFNG SFPQ MSANTD2 CEMIP RHOB TBC1D9B LPXN SYK RND3 OGN CXCL10 TTC33 TRIAP1 ZNF263 CDC50B RBM39 GZMA RNF139 ELF4 PREPL BTN3A3 SNRPG IL6 KIAA0232 HIBCH NGRN SLIT2 MAT2A COX7C UTP11 RCAN1 ARPC1B GULP1 SOCS3 ADAMTS1 CXCL2 SPDYA GIMAP4 ATP1A2 BAMBI MLF1 ALOX5 PAM TACC2 FGF2 TPP1 PANK4 C1GALT1 IGFBP5 UBE2H MBNL1 RAP2B MARK1 CXCL9 PTGES3L-AARSD1 SEMA3B TMEM35A UST PID1 CD83 PRCP PDLIM5 WFS1 FHL1 PSMA2 GATAD1 STC1 UAP1 BSDC1 SMARCA1 TMSB15B CX3CR1 RAB33B CYRIB PIK3IP1 TRIB1 MED21 ST6GAL1 SLC46A3 DUSP2 RASGRP3 PDLIM4 MYLIP TOP1 ARIH1 FOS KLF9 FKBP15 CD200 PIP5K1B RUVBL2 UBQLN2 ZFP36 CAMSAP2 CASP1 LAIR1 CLEC2B IQGAP2 HINT1 AMPH MYOC ILKAP KDELR3 YPEL5 NOX4 HACD1 CNN1 ANO1 LY96 PPP1R9A BHLHE40 RPS15A VPS37B ZNF26 PTPRC MYOM1 S100A8 CXCL8 CREM PALLD PKD2 DNAJB9 GYG1 ZFAND5 ENPP1 ZNF180 BDNF CYP1A1 ZNF443 CCT2 SRSF7 PYCARD RAB11FIP1 SMAD1 APOLD1 NXT1 SF1 USP15 SUB1 GNG12 GNS ATF3 BHMT2 CCNH CTSS SSB PXDC1 THBS1 MCM5 BTG2 SAT1 CAPN6 AP1B1 IRAK1 NAMPT TOR1AIP1 CTPS1 IER2 IER3 C3AR1 GLS CAAP1 LSM5 TFPI2 LDB3 DUT NRXN3 NR4A2 YAP1 RSF1 RBP1 FLNC RUSC1 IFFO1 FOSL2 RAB13 RBBP6 HES1 GIMAP6 PCP4 GADD45B TLR7 SKP1 MOB4 SIRT1 DCUN1D4 PPP1R12A PDIA4 NIBAN1 GIMAP5 MYC MSR1 SIK1 RETREG3 KLF4 EVI2A FBXO9 FOSB NEDD9 FBXO2 ADAMTS8 CKB PDZRN3 CASP8 DECR1 ZEB1 BARD1 SLC1A1 PDE4DIP CLEC4A PTBP2 HCLS1 PER3 STK26 P3H2 SLC7A7 CD53 POSTN TRA2B DNAJA1 MMUT RAF1 PTGS2 CDKN1A AREG SPRY2 BCAS2 TTLL7 MED27 SSX2IP TNFAIP3 FPR1 C5AR1 MCUB ALDH1B1 IER5 GPR183 TNIK HMBOX1 SELE METTL18 RYBP TRIM14 FAHD2A SLC25A32 OTUD3 INPP1 TYROBP UCP2 MAPKAPK5 USP36 MMP16 TES CCN1 HBEGF CAPG CAMK2G EGR1 CHD1 CRYBG1 TNFRSF12A DOCK4 TEX30 ADA2 SRSF3 SRGN CLK1 FARP1 LCP2 TRIO RGS17 NME3 DUSP1 ANKHD1 CDIPT ZNF331 SDC4 MAGEH1 HSPA8 COL1A2 UBE3A BAG2 PRP4K DOK5 SUCLA2 FOLR2 MAP3K8 PER1 SUCO GTF2B BEND5 LAPTM5 XRCC4 SPP1 HSPH1 TSC22D2 ENG HSP90AA1 VSIG4 RGS16 EGR3 BCLAF1 HBA2 GJA1 NDUFAF4 SPINT2 PPP1R15A DNAJB4 LOXL2 FAM107A VCAM1 CSRNP2 CASK VAPA IFNAR2 MEIS2 CLINT1 TIPARP PRNP EMP1 TBC1D2B GAD1 CTNNAL1 SLC22A3 CYCS CD55 NR4A1 NECAP1 CCNB1IP1 LARP6 VASH1 BAG3 COQ6 LRRC8D ARID5A PER2 RECK MCL1 MPPED2 MYLK IGFBP6 SNRPC JUNB DAAM1 CALD1 NPR3 LMCD1 DNAJB1 DNAJB5 PDXK LPAR6 SIDT2 FCGR2A GEM HLF CFLAR SYNC CD69 INTS6 SLC16A1 SPIN2A FYB1 ATG101 GRIA2 ARHGDIB ADGRE5 CD163 PAFAH1B1 PELO TP53BP2 ACKR3 CPVL HSPA4 PDIA5 TCIM SRP19 PLXND1 HBS1L ADAP2 SERPINE1 NR4A3 EOGT MAF TGFB2 COL1A1 ANKRD49 ERAP1 STRN3 ADAR CTSC CARTPT ENAH GAREM1 LYZ CPSF6 ITGA9 RGN TUBG1 TAF2 SORBS1 EVI2B BEX4 ITGAM ITM2C ECI1 PDLIM3 COPS3 BTG3 TIMM8B CD36 PTGER4 NR2F2 VWA5A FHOD3 LEFTY2 RFK NDEL1 SMCO4 HTATIP2 APOC1 ACSL3 PCDH7 RUNX1 INSIG1 SGK1 ACADL TCEAL1 ARID4B KRT18 GPRASP1 RUFY1 COQ10B PPM1B ZMIZ1 MED20 NT5DC3 CDR2 SLC19A2 FCER1G SNRPD1 NCF4 CAND1 TREM1 GGPS1 RGCC PCNP PSPH SACS KLF10 PAF1 HNRNPU NFIL3 HSD17B11 AP3M2 DIMT1 EIF3J NFKBIA PLAUR SAMSN1 PHKA2 LMNA GAS2L1 EIF4A3 MAFF MEIS1 STK24 FAM53C FERMT2 AMD1 WDR13 BTK GREM1 ZCCHC10 SCML1 CACYBP

Column: 1471-2164-9-369-S7.xls-Table_7-Gene_Symbol
Caption: down-regulated (Figure 3). The list of commonly up-regulated genes is available [see Additional file **7**]  Additional File 7Table 7. 68 commonly up-regulated genes in intermediate lesions and advanced lesions, Affymetrix Probe Set ID, Gene Title, Gene Symbol, GO Biological Process, GO Molecular Function, GO Cellular Component, Unigene, Entrez Gene, Ensembl, Chromosome Number, Socre(d), Fold Change and q-value(%) which is the lowest FDR are listed in the table  Click here for file
Genes (64): ST6GAL1 IRF8 MAFB PLXND1 CFHR1 VWA5A CTSB ITGA4 CCR1 SYNE3 LYN TLR7 SIDT2 CD163 PLXNC1 TPP1 DAB2 MAP4K4 EVI2A FYB1 HBB IFI30 VSIG4 APOE CXCL12 CEMIP RUNX1 ELF4 C3AR1 CTDSP2 CYRIB ALOX5 EVI2B GLRX PLEKHO2 CFH CCL18 HBA2 CASP8 PTGER4 CTSS ADA2 ARL4C LCP1 MARCKS LPXN LAPTM5 SYK LAIR1 ARHGDIB THBS1 SPP1 CD53 SLA UCP2 ADAR CAPG STK24 CSF2RB RAP2B HCLS1 CLEC2B RUFY1 CLEC4A

Column: 1471-2164-9-369-S7.xls-Table_7-Ensembl
Genes (45): LCP1 APOE ARHGDIB PTGER4 CYRIB LAIR1 EVI2A VWA5A SPP1 FYB1 UCP2 THBS1 ST6GAL1 MCUB LPXN CLEC4A CD163 RAP2B ELF4 LAPTM5 CEMIP STK24 DAB2 TPP1 SIDT2 PLXND1 RUFY1 RUNX1 ADA2 ADAR HCLS1 ALOX5 SYK CD53 VSIG4 CTSS HBA2 PIK3IP1 C3AR1 CAPG TLR7 CASP8 EVI2B CLEC2B TBC1D2B

Column: 1471-2164-9-369-S11.xls-Table_11-Symbol
Caption: 55 genes were recognized as potential targets of CREB (Figure 6B and Additional file **11**)  Additional File 11Table 11. 55 putative CREB target genes in disease progression. Affymetrix Probe Set ID, Gene Title, Gene Symbol, GO Biological Process, GO Molecular Function, GO Cellular Component, Unigene, Entrez Gene, Ensembl, Chromosome Number, Socre(d), Contrast, and q-value(%) were listed  Click here for file
Genes (55): SPRY2 DUSP1 ZFAND5 EGR1 TSC22D2 PPP1R15A TRIB1 PAK3 TACC2 GGPS1 JUN LMCD1 EGR2 NUP98 FAM53C FOS GPALPP1 AREG SCHIP1 ATF3 RCAN1 UBQLN2 SMARCA1 FOSB BSDC1 TES MAF TOP1 CCN1 CALD1 ARIH1 UBE2H MBNL1 SNRPG PER1 MAFF CREM JUND PDLIM3 NR4A2 DDX3X ZNF593 PAFAH1B1 VPS37B TAF2 KDELR3 GEM NDEL1 BTG2 ARID4B NPR3 USP36 EGR3 NFIL3 RUSC1

Column: 1471-2164-9-369-S11.xls-Table_11-Ensembl
Genes (47): AREG PDLIM3 ZNF593 ATF3 GGPS1 SNRPG PPP1R15A TES EGR1 USP36 RUSC1 TSC22D2 PAFAH1B1 SPRY2 EGR3 UBE2H TOP1 CREM NFIL3 TAF2 FOSB SMARCA1 KDELR3 BTG2 NR4A2 LMCD1 MAFF TACC2 VPS37B RCAN1 NPR3 ARIH1 MBNL1 TRIB1 NDEL1 GEM ARID4B FOS CALD1 UBQLN2 DUSP1 BSDC1 PER1 FAM53C ZFAND5 CCN1 MAF

Column: 1471-2164-9-369-S5.xls-Table_5-Gene_Symbol
Caption: normal femoral arteries, 447 genes were identified, of which 172 genes were up-regulated and 27**5**  Additional File 5Table 5. Immune-related genes in advanced lesions relative to normal femoral arteries, Affymetrix Probe Set ID, Gene Title, Gene Symbol, GO Biological Process, GO Molecular Function, GO Cellular Component, Unigene, Entrez Gene, Ensembl, Chromosome Number, Socre(d), Fold Change and q-value(%) which is the lowest FDR are listed in the table  Click here for file
Genes (34): CLEC2B CD53 CXCL12 TNFSF10 IL10RB THY1 SPP1 IFI30 CSF2RB TLR1 IRF8 LAIR1 CFHR1 CCL18 ALOX5 MMD FTH1 CCR1 CXCL10 MYD88 CTSS SYK CLEC4A IFNGR2 TIAM1 ST6GAL1 CFH THBS1 FYB1 CD163 CX3CR1 C3AR1 PTGER4 IRAK1

Column: 1471-2164-9-369-S5.xls-Table_5-Ensembl
Genes (24): FYB1 C3AR1 TLR1 IFNGR2 LAIR1 MMD ST6GAL1 CTSS CXCL10 CLEC2B MYD88 ALOX5 PTGER4 CD163 THBS1 CLEC4A TLR7 CX3CR1 SPP1 TNFSF10 CD53 LY96 IRAK1 SYK

Column: 1471-2164-9-369-S10.xls-Table_10-Symbol
Caption: AP-1 was enriched to regulate expression of 72 genes (Figure 6A and Additional file **10**)  Additional File 10Table 10. 72 putative AP-1 target genes in disease progression. Affymetrix Probe Set ID, Gene Title, Gene Symbol, GO Biological Process, GO Molecular Function, GO Cellular Component, Unigene, Entrez Gene, Ensembl, Chromosome Number, Socre(d), Contrast, and q-value(%) are listed  Click here for file
Genes (71): GTF2B ETS2 EVI2A PLAUR MEIS2 S100A10 RBM39 RYBP BHLHE40 RBBP6 VAPA PTGS2 ITGAM CREM PAFAH1B1 PPP2R3A LAPTM5 SEMA3B PLEKHO2 CAPG C3AR1 REXO2 BAG2 CTNNAL1 IGFBP6 LMO2 BTK CCN1 EML3 ADAP2 HCLS1 MBNL1 ZSCAN31 FOS ZFAND5 LMNA IRAK1 MARK1 JAK2 BDNF SAT1 GJA1 TPP1 COL1A2 CASK UBE3A HBEGF PPP1R15A CAPN6 PCDH7 EVI2B IL6 GADD45B YPEL5 EIF3J CDKN1A TRIB1 TNFRSF12A SLC2A3 TOB1 WBP4 LDB3 SGK1 DUSP2 FLNC LOXL2 RGS2 SDC4 UBQLN2 EMP1 ARIH1

Column: 1471-2164-9-369-S10.xls-Table_10-Ensembl
Genes (64): ADAP2 FOS RYBP S100A10 CTNNAL1 SDC4 WBP4 ARIH1 ZFAND5 BDNF DUSP2 YPEL5 GADD45B PPP2R3A CAPG SEMA3B RBBP6 BHLHE40 MARK1 LMNA UBQLN2 SGK1 EMP1 GJA1 BAG2 RGS2 EIF3J PAFAH1B1 ITGAM FLNC IL6 EVI2B GTF2B C3AR1 PLAUR MBNL1 HBEGF MEIS2 VAPA LOXL2 SAT1 CAPN6 EVI2A TPP1 IGFBP6 LDB3 TRIB1 PCDH7 UBE3A RBM39 LAPTM5 BTK LMO2 CASK PPP1R15A COL1A2 TNFRSF12A CCN1 IRAK1 CDKN1A PTGS2 CREM HCLS1 REXO2

Column: 1471-2164-9-369-S4.xls-Table_4-Gene_Symbol
Caption: from within arteries of either intermediate (n = 11) or advanced lesions (n = 1**4**)  Additional File 4Table 4. 447 differentially expressed genes in advanced lesions relative to normal femoral arteries. Affymetrix Probe Set ID, Gene Title, Gene Symbol, GO Biological Process, GO Molecular Function, GO Cellular Component, Unigene, Entrez Gene, Ensembl, Chromosome Number, Socre(d), Fold Change and q-value(%) which is the lowest FDR are listed in the table  Click here for file
Genes (414): TIPARP FABP5 LRRC8D RBM39 CAPG PYCARD LTBP4 PLA2G4A COL5A1 MED27 NUP98 BARD1 PRNP COL6A3 HSPA1A HNMT ALOX5 ARSJ DAAM1 AMPH ITGAM TOP1 MEIS1 CYCS ARL4C DOCK4 CD36 BTG3 ARIH1 COL1A2 APOE IRF8 RANGRF DUSP3 ENAH CTSB FEM1B SIRPA SIDT2 CAAP1 HCLS1 RAP2B CAST SUB1 BAG3 SLC1A1 ELF4 BSDC1 DECR1 NECTIN3 NCAM1 RUVBL2 EOGT CLINT1 BACH2 PLEKHO2 PTPN18 IFRD1 LAMB1 LAPTM5 JMJD6 GNS TRIM14 PDLIM4 MSR1 COX7C THY1 SLC19A2 ABCA1 C3AR1 COL1A1 MYD88 CFH FAHD2A CASP1 CD163 SYNM TNFRSF12A SACS SFPQ SLC22A3 HSPA1B TRA2B NLGN1 DNAJA1 RHEB NT5C2 ACSL3 FYB1 SNX10 CLEC4A C1QTNF3 IRAK1 RGS17 RLF NME3 LYN GULP1 ENPP1 SLC25A32 PRORP PGAM2 KRT18 BAG2 ARHGDIB PRKAG2 NUDT3 RND3 ARID4B PAIP1 CACYBP DNAJB5 TES IQGAP2 NPR3 CHORDC1 IFNGR2 UCP2 MYC LMCD1 SPINT2 MYOC S100A10 CAMK2G CSRNP2 RCAN1 IGFBP6 ZBTB17 RSF1 SUMO3 PTPN20 SYNC SORBS1 INPP1 SMCO4 TIAM1 PDLIM5 BAMBI LY96 MAT2A MED21 NT5DC3 NR2F2 ARHGAP45 SLC16A1 TRIO GTPBP6 RAC2 LIPA SCD RUSC1 CYP1A1 BCAS2 ALDH1B1 HSD17B11 DDR1 ADAMTS8 MAGOH ITGA7 YAP1 CARTPT MARCKS PLXND1 GRIA2 CDC50B OTUD3 CFLAR CTSS ADA2 SPOP FLNC FERMT2 CASP8 MAP4K4 PCDH7 BHMT2 AHCYL1 SYK TGFB2 PAF1 RAB11FIP1 LCP1 JUN CX3CR1 MAFB UBQLN2 NIBAN1 MBNL1 WEE1 RUFY1 MYOZ2 YPEL5 SEMA3B GATAD1 ASNS CDIPT PARD3 VAPA ACSL4 RFK NXT1 RAB33B ACKR3 SDC4 LAIR1 LARGE1 FARP1 SLC7A7 CDR2 MMP2 KRT8 VSIG4 HLF CAND1 ZNF24 RYBP CSTA SERPINE1 PRUNE2 COL6A1 VSTM4 RUNX1 ITGA4 GPRASP1 PSD3 RAB13 CCR1 POSTN MMP16 NRXN3 GAREM1 FTH1 TAF2 KLF9 F10 KRR1 DNAJB1 ILKAP NEDD9 HBB PAPOLA TARDBP AKAP10 MAP1B DOK5 SLC1A3 GPALPP1 DENND2D DAB2 KCTD12 COL3A1 ITIH3 UBE2H TCEAL1 PPP1R9A MYOM1 TSPYL5 GGPS1 GAS7 FGF2 STK24 CCL18 HSPA4 DIMT1 IL10RB VWA5A SKP1 TNFSF10 BDNF ST6GAL1 ERAP1 HIBCH CTNNAL1 WFS1 DNMT1 RBP1 TTLL7 TRIM33 VGLL3 CFHR1 LARP6 CNDP2 RAB23 ECI1 GAS2L1 TSC22D2 TSPYL1 BTK ARID5A MAF PPM1B RNF139 TPP1 MYLIP CTDSP2 GREM1 PPP1R12A RHOB TMEM9B PLIN2 MMD TFPI2 SLIT2 CXCL10 RECK DNAJB4 ATF3 PTGER4 CEBPG CD53 CALHM2 ZFPM2 TLR7 C14orf132 CELF2 PLXNC1 PDLIM3 TNIK IGFBP5 PAK3 F8A1 WDR13 ZCCHC10 USP15 CTPS1 SCHIP1 TP53BP2 CYRIB TIMM44 PIP5K1B HSPH1 MPPED2 CAPN6 PCTP PSME3 TNS3 ITGA9 ADAP2 CD200 PTBP2 GLRX ITM2C FKBP15 LPXN STK17A CCT2 CXCL12 TTC33 CLIC4 PDE4DIP CNPY3 HBA2 EVI2B BEND5 HSP90AA1 WBP4 GLS FEM1C GPRC5A MYLK TACC2 EVI2A AMPD3 RNF115 IER5 ANO1 THBS1 SYNE3 CSF2RB HTATIP2 PELO PER2 SNRPD1 TACSTD2 MARK1 SMTN IFI30 SLA CST6 TLR1 GIMAP4 ADAR NPR1 LEFTY2 CPSF6 PPP1CB FAM107A TYMS GJA1 FOLR2 P3H2 LMO2 NDUFAF4 SSX2IP PCP4 PKN2 GADD45B PXDC1 TMF1 BEX4 CEMIP SCP2 SPP1 RBM12 RASGRP3 PLCB4 APOC1 NGRN RRAS2 IFFO1 TOR1AIP1 SMARCA1 CLEC2B UST

Column: 1471-2164-9-369-S4.xls-Table_4-Ensembl
Genes (364): MPPED2 AMPH MYD88 PRORP ECI1 PIK3IP1 HCLS1 LMCD1 BAMBI SLC1A1 RAC2 GAREM1 TPP1 PDE4DIP TNS3 TNFRSF12A SYK CDIPT CCT2 PPM1B EVI2B ITGAM TAF2 ATF3 SLIT2 FAM107A ITIH3 ZBTB17 SIRPA FAHD2A TGFB2 PDLIM3 PLIN2 RCAN1 RAB33B GREM1 IQGAP2 NEDD9 CNPY3 ERAP1 BAG3 MYLK PTGER4 HTATIP2 DNAJA1 TTC33 DNAJB5 SPP1 C3AR1 TRIO SLC16A1 CX3CR1 DUSP3 POSTN TMEM127 CAND1 ENAH CAPN6 ARID5A CYRIB COX7C CPSF6 BSDC1 CALHM2 CYP1A1 GRIA2 SNRPD1 CFLAR FERMT2 ATG101 NT5DC3 TBC1D9B CTNNAL1 PAIP1 FLNC YAP1 CSTA BEND5 MYOM1 TCEAL1 RAB23 NPR1 LIPA MIEF1 HLF PCP4 CD53 ARHGAP45 RECK SLC1A3 CEBPG PPP1R12A MCUB RAP2B PRKAG2 RANGRF MSR1 GTPBP6 SEMA3B PPP1R9A PDLIM5 TRA2B ACSL3 ST6GAL1 PLXND1 THBS1 RGS17 SPINT2 CXCL10 CDR2 ANO1 RETREG3 INTS6 MAT2A CAAP1 ALOX5 GPRASP1 RAB11FIP1 GLS RND3 BDNF NPR3 CSRNP2 SLC25A32 LY96 CARTPT FYB1 MYC TLR1 COL3A1 COL1A1 HSP90AA1 CRYBG1 WFS1 TP53BP2 YPEL5 ABCA1 TMEM9B TRIM14 DOCK4 CLINT1 TBC1D2B ELF4 TARDBP PID1 WDR13 PLA2G4A TMEM106C ZNF24 ITM2C MYOC SPDYA KRT18 MYLIP LEFTY2 MYOZ2 GATAD1 DAB2 NME3 KRR1 NRXN3 CTPS1 BCAS2 SKP1 PIP5K1B MMP16 BACH2 CLIC4 RUNX1 STK17A DECR1 GAS2L1 RBP1 GAS7 RBM39 SYNC UBQLN2 MED27 LAIR1 WBP4 CST6 FGF2 P3H2 SLC19A2 PCDH7 APOE TIPARP BTG3 UST CEMIP PRNP SLC22A3 PXDC1 CD163 LARP6 ITGA9 MMP2 CLEC4A TFPI2 DENND2D LMO2 SMTN ZCCHC10 ADAR TEX30 BTN3A3 FKBP15 MED21 NIBAN1 CD200 UCP2 IGFBP6 MAF ASNS AFTPH TIMM44 DAAM1 ILKAP TOR1AIP1 IFFO1 PAPOLA LTBP4 INPP1 PSME3 CASP1 DIMT1 PER2 IFRD1 CLEC2B UBE2H ITGA7 LARGE1 VWA5A SACS STK24 EOGT NCAM1 NT5C2 CACYBP TNIK PARD3 LCP1 FEM1B HBA2 GIMAP4 PCTP ARIH1 DNAJB4 SMARCA1 ACSL4 CASP8 RYBP PTGES3L-AARSD1 PAF1 IGFBP5 MMD RHOB ADAP2 IFNGR2 APOLD1 PDLIM4 MEIS1 RUSC1 ARHGDIB SMCO4 HSD17B11 CNDP2 USP15 BARD1 TOP1 TACC2 CDC50B VAPA NR2F2 PTBP2 SCD FEM1C RHEB IRAK1 GNS SSX2IP BTK S100A10 COL1A2 HSPA4 NGRN TYMS ADA2 KRT8 COL6A3 F10 PELO RAB13 GGPS1 SUMO3 VSIG4 DNMT1 GPRC5A NXT1 BEX4 LAPTM5 ADAMTS8 CAST TES GADD45B TSC22D2 ADGRE5 NDUFAF4 BAG2 ALDH1B1 KCTD12 CAMK2G MBNL1 HIBCH BHMT2 PSD3 RFK RNF139 MARK1 SDC4 LPXN CYCS DOK5 HSPH1 SIDT2 RUFY1 SEPTIN4 STK26 MAGOH SORBS1 DNAJB1 SLC7A7 FARP1 PYCARD KLF9 TTLL7 TNFSF10 RASGRP3 SERPINE1 LRRC8D LAMB1 PGAM2 SFPQ SNX10 OTUD3 GJA1 COL6A1 SUB1 CHORDC1 TLR7 IER5 CD36 RUVBL2 RLF ENPP1 CTSS RSF1 GULP1 EVI2A ARID4B FOLR2 CAPG ACKR3 AMPD3
